Paper: PMC8558279
Gene lists read by software from the paper's tables and supplementary files (Rummagene). Names were converted to human gene symbols, whatever the organism studied; row order is not kept.

Column: 18_2021_Article_3917.nxml--Antibody_antigen
Caption: in the correct orientation. A list of commonly used antibodies is provided in Table **2**  A wide range of antibodies is available for IHC of retinal organoidsABCA4Acetylated tubulinAP2αAQP1ARL13BARR3BassoonBEST1BiPBrdUBRN3ABRN3BCalbindin D-28KCaRCD73CD73-FITCHATCRALBPCRXCTBP2EZRING0αGNAT1GT335HuC/DIslet1/2KDELKi67LAMP2LHX2Meis1/2MITFNESNeuNNR2E3NRLOpsinOPN1SWOPN1LW/MWOTX2PAX6PCTNPDE6aPCNPKCαPMEL17PROX1PSD95PVALBRAXRBRCVNRHORIBEYEROM1RP2RPE65SOX9SynaptophysinSyntaxinTOM20TOMM20TRPM1TUBB3VGLUTVimentinVSX2ZO1
Genes (38): RLBP1, BEST1, RB1, ABCA4, RP2, PMEL, POU4F1, TRPM1, PAX6, NT5E, SOX9, TOMM20, NR2E3, NRL, LHX2, ARL13B, GNAT1, PVALB, ARR3, CHAT, ROM1, CTBP2, RAX, CRX, RPE65, VSX2, POU4F2, AQP1, OPN1SW, MITF, GATD3, OTX2, DLG4, LAMP2, TUBB3, PROX1, NES, RHO
